Paper: PMC8322788
Gene lists read by software from the paper's tables and supplementary files (Rummagene). Names were converted to human gene symbols, whatever the organism studied; row order is not kept.

Column: fcell-09-648279.nxml--Id
Caption: hepatic cancer were identified. The coefficients of the nine prognostic genes are shown in **Table 1**  Genes included in prognostic hepatitis C virus-induced genes signatureZIC2SLC7A11PSRC1TMEM106CTRAIPDTYMKFAM72DTRIP13CENPM
Genes (9): CENPM, DTYMK, PSRC1, RUMY4, SLC7A11, TMEM106C, TRAIP, TRIP13, ZIC2
